Paper: PMC11101681 (part 9 of 25)
Source: Rummagene, which extracts columns of genes from supplementary tables. Genes are given as human symbols even where the study used another organism, and not in the table's order.

Column: mmc6.xlsx-PROSTAR_POLA1_HU_filter_Log2FC-Protein_Name
Genes (627): HNRNPAB CKAP4 TRIP13 ANGEL2 SEC22B RNPS1 PDCD10 DARS1 GSPT1 PSMD12 ASNS NKTR ATL2 RAB7A TUBGCP3 HNRNPR HNRNPL RPL19 OAT RPS3 NDUFS3 CANX RAC1 EIF2S3 DDX21 EEF2 CDIPT HNRNPA2B1 RPS4X ZMPSTE24 GFPT1 PRDX1 SERPINA1 SYNCRIP HSP90AA1 FBLL1 NPM1 GNPDA1 AGPAT5 HSPA4L HIGD1A ARF3 BLMH RHEB PC MCM3 ATP1A1 DDX3X CFAP20 CDK1 SEC63 PNN NACA RPL7 PSMD7 VAPA PFAS VPS26A TXNL1 SNRPD2 RPL18 FLII RPL6 DARS2 SMARCA2 HMGB1 DVL1 PAICS POLA1 EIF3L PWP2 DVL3 PGAM1 CYB5R3 HNRNPA0 CCT6A NUCLEOLIN LRRC59 RPL8 ATP1B3 PES1 RNF168 DCDC1 NME1-NME2 SRP68 LRRC40 ELP1 PGK1 MTHFD1 MIF RCC1 PRPF38A NOP56 GTPBP4 MYH14 NAA15 DDX39B RAN VRK1 CMYA5 DYNLL1 XRCC6 CCT4 DHX9 SRP54 IPO7 IFI16 SUB1 RPS20 ACOT7 TALDO1 LARS1 YARS1 RBM27 PRKAG1 PSMB1 MRTO4 DDX6 ATRX XRN2 RER1 PSMA7 RECQL RANGAP1 WDR36 RPL18A TMED10 FRG1 PPP2R1A DSG1 THOC2 RPA2 RPL27 PSMD6 PCNP XPO5 MKI67 KATNAL2 ARF4 IPO9 DSP ATP2A2 PRKDC GNAS SET KARS1 SLC25A5 NUDC RAB1B FARSA PPP4R3A RPL17 APMAP BRIX1 SEC61B SLC25A19 EIF3F LCP1 SLC25A3 CCAR2 SLC25A4 COA3 KHDRBS1 NUP62 LMAN1 HTATSF1 PIGR H1-4 DDX20 ABCE1 TSN PSAT1 SLC16A1 YWHAZ H2AZ2 RACK1 RPL14 CYCS SF3B3 DNMT1 PREX1 HAT1 LTA4H PRPF8 RPL15 AP1M1 LRRIQ1 ATAD2 HACD3 NUP210 VCL VIM CISD1 RPL35 CFAP91 FANCI PSMD13 EBP THRAP3 EIF3C RSL1D1 TMX2 RAB5C TUFM ACTR2 RPS23 VDAC2 EIF2S1 RPA1 EIF4A3 GCN1 CYB5B DPY19L1 ABCF2 ACTN4 EIF3D ADAR PRPSAP2 EEF1A1 TPI1 RHOA ALDOA ZNF292 RPL21 RPL11 ME2 HLCS DDOST MAP7D3 HNRNPC PDIA4 XPO1 HSPA9 EPHX1 PYGL HSPD1 TAGLN2 TIMM44 RPS3A NDUFA9 HSP90AB1 TCP1 MYBBP1A ARPC3 SNRPD3 RPL31 PGAM5 SAR1A HSPA4 RPS5 MYH9 PRIM2 LIG3 PRMT1 STT3A PITPNB GMPR2 EEF1E1 DKC1 DPM1 RPL38 RPL23A PHB1 S100A9 PTRH2 NAT10 SLC25A13 DDX39A RPL29 SLC25A6 ARGLU1 PPIB ERMP1 PSMC1 SRSF3 HMGN2 SNRPB SURF4 COPS3 RPS25 MCM2 FXR2 FEN1 RPN1 TOP2A SRBD1 PHF3 RPL35A ENO1 FUBP1 GLS U2AF2 CCT8 VDAC1 TOP1 ECI1 HNRNPM TKT PCCA ZGRF1 COPG2 RPS16 SCAMP3 PKM FBL RPL34 HSD17B12 RPS19 PPIL1 KPLCE GANAB LDHA HNRNPA3 EIF3K TARS1 PPIA RAB21 TOP3A ATP2A1 SMARCA5 SSB YWHAB MT-CO2 PSMB2 PAFAH1B1 EIF4A1 TPP2 ZNF280D ACACA EIF3A SERBP1 AHSA1 HSP90B1 HSPA1A PKP1 PTCD3 KIF20B PPP1CA CUL5 SCAF11 CAPZA2 NMT1 DNM2 SF3A3 AHCY U2SURP SLC25A1 RPL4 GART HK1 SYNGAP1 PSMB5 RAB10 CAND1 LANCL2 TMX1 DDX18 UBA1 POLD3 NBN ADSL MTREX ILF3 NAE1 HNRNPD BCAP31 PPP2CA IGF2BP1 PHGDH JUP ERCC5 OCRL LDHB RPL7L1 VAT1 HSD17B4 WASHC5 RPL13 CCT2 APEX1 TECR CTR9 SUPT16H RPS14 ATP5F1A RRBP1 YWHAE DYNC1H1 ATP5MK HNRNPF CLIC1 WDR3 AGPS ABCB10 BAZ1A PLD3 KIF2A SDHA CKB IBTK PTBP1 SERPINH1 SETD1A IPO5 EPRS1 AGAP3 DVL2 PA2G4 H1-2 UBA2 ATP5PO RPS9 USP9X PSMD3 TRIM28 FIGNL1 SRP14 RPL22 HCFC1 REV3L PRDX3 NSF SNRPE RAB6A YARS2 MDH2 MCM5 EFTUD2 MPC2 RPS27 FASN MYH10 TRAP1 NOP2 RPL13A OSBP SEC11A CORO1C RDH11 DAD1 TMPO SERPINA3 RPL27A EIF2B1 LYZ DEK NONO YWHAQ PARP1 ATP5MG RPL12 RPS26 PRDX6 RPL9 CSE1L ATAD3A RPS13 RPS15 ZNF536 PFKL LRPPRC RPL10A VDAC3 GNA13 TOMM20 IARS1 SNRPD1 NOP58 BSG SFPQ ILF2 HSPA8 UQCRC2 RUVBL2 COPA KDSR SEPTIN7 PI4KA EIF3E RTN3 CAP1 HNRNPA1 RPL26 IQGAP1 CCDC22 ANXA2 EMG1 YBX1 RPS18 RPS24 TLN1 RPS17 RPL24 ANXA5 ALDH18A1 SLTM SHMT2 DNAAF5 SMU1 FARSB RPL36 XRCC5 PGD CCT7 SF3B1 LBR POLA2 DHX15 CLTC PCBP1 NUP155 RAD18 PLEC GK GOT2 ATP5MF VARS1 ATP5F1B RPL28 CCDC154 RUVBL1 CTPS2 SPTBN1 MACROH2A1 RSF1 RPL5 RPL30 ATP5PB RNMT EMC1 MDH1 PFN1 HADHA HNRNPK NSUN4 SNRNP200 SMARCA4 MAPK1 RBMX LUC7L3 KPNA2 SLC25A11 FTSJ3 GDI2 EIF4A2 DDX5 TBL3 MSN PSMD11 RAD21 CCT5 RPS15A RPN2 SRSF11 RPLP0 ANO5 IRS4 NUDT19 PFKP THAP4 RPSA PSMD8 AIFM1 RPS2 MPDU1 SSRP1 PSMC2 FLNA KPNB1 CROCC RPL7A EEF1G PRMT5 DCXR RPS10 FAM3C MATR3 HPRT1 ACLY RPL23 PNP MCM7 EIF5A NUP214 RAI2 ATP5F1C NAMPT NUP153 RRP1B MGA GNA11 MTHFD1L TMEM33 FDPS MAT2A RPS6 CAD GAPDH NARS1 WDHD1 KPRP EIF3B AIMP2 SETX CDK13 SLC25A40 COX4I1 HNRNPU TUBB GPI RANBP3 PHB2 SF3B2 RARS1 NOC2L SND1 CPNE3 VPS16 RCC2 MCCC1 RBM39 RPS8 ZC3HAV1 EIF4G1 SFXN1 DDHD1 H4C1

Column: mmc7.xlsx-SAINT_NT_POLE3_vs_HEK293-Prey; mmc7.xlsx-SAINT_POLE3_NT_Results_interact-Prey
Genes (1825): NCLN NCBP1 PSAP RPL14 PSME3 PPP1R12A HUWE1 ZFHX4 BRI3BP GIT1 FLNB ACOT7 PTPN12 MTX1 AHNAK AMPD2 PAPOLA CENPV DVL2 RPL27A PDIA6 ORC2 PITRM1 DVL1 SUGP2 RNF10 RAB5C TMPO UBE2O PAK4 NOL6 ALDOA NCAPH SLC25A5 RPSA UIMC1 ZGRF1 FHOD1 TOP2B AP1M1 ERMP1 SEC23IP EPS15L1 PPP2R5E PEBP1 BPTF DDX51 CAST ERCC6L YWHAE HSP90B1 SKA3 SLC25A6 ANKHD1 KRT18 GSTO1 RFC3 RUVBL1 DDRGK1 ILF2 MCM6 CHTOP ATG2B EPRS1 RHEB TMX1 GTPBP1 CAPRIN1 NRDC NUP188 RFC2 CNOT12 TP53 DHX9 TTC1 CDC42BPA SNRPE ADD1 MACROH2A2 ADSL RPA1 PTBP1 RDH11 BYSL PHRF1 CALM2 VCPIP1 TBC1D10B XRN1 KLC1 GPI RRP1B BLTP3B BLMH FANCI PLS3 PDLIM1 TRAPPC3 CD2BP2 AGTPBP1 HNRNPA3 KPNB1 FAU KPNA1 SNAP23 MACROH2A1 SIGLEC5 MRTO4 CPSF7 RAB6A RPL5 PC ABCF1 GTPBP4 PAICS CYRIB CDR2 UBA2 THEM6 NPEPPS ZW10 RBM17 CROCC FABP5 FDFT1 NIPSNAP2 COPB2 IPO4 TPI1 SND1 SMN1 DR1 SF3B2 DHCR7 GAPDH TARDBP TRIP13 IPO7 COLGALT1 KIF5B RECQL U2AF2 PDXDC1 ZC3H11A LARS2 BUB1B OSBPL11 HP1BP3 GAPVD1 DNAJB1 BLTP3A PDAP1 PA2G4 CCT4 MRPS35 CDV3 SMC3 ERC1 TIMM23 ACIN1 PNP MAP2K1 RAD18 MYBBP1A RPL7 RPL7L1 CKAP4 EIF3D NUP58 TMEM43 XPO7 TOR1AIP1 RPS3 RPS8 RRP1 CFAP20 RNPEP GCN1 EMC4 EIF3K CAPZA2 TXLNG TTF2 HERC1 RAB10 PSMD11 PDIA4 HDLBP EIF4A1 PPP1CC VTA1 TK1 WASHC5 ACLY JUP PSMA7 STRBP RBMX SSR4 PRDX6 CDC37 ENO1 NCAPD2 FEN1 MCM3 SEC16A RPS29 KMT2A NOLC1 YES1 WDR44 PYM1 PPP2R2A STAU1 RRM2 SART1 RPL3 C2CD2L DIS3 TECR RFC5 EXOSC10 PNO1 SUPT5H FAF2 ATIC ELOB KYAT3 SFXN1 TOMM20 RHOA NEK9 AGPS EIF2S2 RAB1A FAM162A MTREX PDLIM3 CDC5L RIF1 ZNF605 COA3 ZC3H4 GLA RAB11FIP1 TOP1 LPCAT1 NDC1 CEBPZ ABI1 CFDP1 PTPA ALDH18A1 TRMT1 EBNA1BP2 ATXN10 CKB GLS ZMPSTE24 ABCE1 PSAT1 EDF1 MRPL19 ANKS1A RNASEH2B KDELR2 NOC3L CNN3 CCT6A WNK1 RPS16 DSG2 ERO1A EIF3A FKBP4 PSMD12 PSMD4 ARL1 NOMO2 CTNND1 MED1 HNRNPD SRSF3 UBE2M AGK CLN6 GBF1 DNTTIP2 NPM1 IK KRI1 ADNP GNA13 EPS15 TCP1 RPL7A TRIP12 SULT1A2 SMC1A KIAA1671 ARHGDIA ZBTB21 GCFC2 KDM1A RBM10 TMEM214 LSM14A ATP5F1A DHX8 NIPSNAP1 TRMT10C NUP155 PPAN SCAF11 GLO1 HSPBP1 PSMC1 EIF4B PSME3IP1 DPP3 FAM120A MDH2 SH3GL1 SCYL2 L3MBTL3 DDX10 HCFC1 RBM14 DDX54 SEC31A CHAF1A LUZP1 PDLIM5 RPS19 PMPCA LRIF1 EMC1 CDIPT CNOT3 FKBP5 SEC23A DHX36 LCP1 NOP58 LUC7L3 NUFIP2 SLC1A5 HLCS METTL1 CRNKL1 HLTF DAP3 CISD1 RPAP3 XPO5 CKAP2 SSR1 KIF1A SEC23B DEK RPL24 MTOR UBTF HNRNPM AURKB NSD3 ARFIP1 ATR SLTM NBAS UTP18 ATP2B1 GTF3C5 SERBP1 IQGAP1 PRKAA1 CKMT1A STRN3 SF1 WDR36 URB1 CYFIP2 DIAPH1 NCAPG2 USP11 DARS1 SYNRG SDE2 MSN KIF13B CAMK2D YKT6 PRMT5 ZZZ3 HSP90AB1 RALY EML4 DLD UBP1 RRP12 USP47 YTHDC2 TUBB PATL1 LDHA STRN GK VARS1 ARPC3 MAP3K7 SLU7 EIF5A ESYT2 SCO1 MDC1 TIMMDC1 AFG2A RUFY3 HNRNPAB TUBG1 EEF1A2 LBR NOC2L UBAP2L STK26 CYCS EEF1E1 ATP2B4 NUDT19 AGFG1 HDAC1 PFAS RAB1B FAF1 ZZEF1 SMG9 HNRNPA1 CCDC22 ST13 PKN2 BTF3 RSL1D1 POLR2B SERPINA1 CA2 GPN1 SNRPD2 PPIP5K2 CDK5RAP1 RPL8 ACTR2 NAA25 DDHD1 NUP205 RAB8A ARFGAP1 LRWD1 MTMR6 RPL27 BRIP1 NCOR1 YWHAB STAU2 TARS2 IGF2BP1 WIPI2 EIF5 ZNF106 DDX6 MAZ RB1 CCNB1 QTRT2 SMC4 ABR EXOSC3 ANO5 PSMA1 LPCAT3 CTTN AP1B1 VAMP7 DCXR RPS3A BTF3L4 SYNCRIP CORO1C CHID1 SDAD1 PRXL2A RPL35A RPS2 PIAS2 PTPN1 ADK DIMT1 HNRNPUL1 CNOT9 STRAP KDM3B PFKL HSPD1 STX12 MAT2A EIF3F PCMT1 SUGT1 TLN1 FDPS AFDN NHLRC2 ADD3 GNA11 CMBL SRPK1 CYB5B CDC73 RPS15A FANCD2 PAIP1 CCP110 VCL KRR1 ZSWIM8 MAP4 GNL1 CCAR1 IARS1 XIRP2 CHAF1B PHB2 CCT2 ATP1B1 LCMT2 DERL1 CBX3 MAP2K3 PTCD3 SNRPB SF3B3 TARS1 ACACA SUB1 EHBP1 ESYT1 SLC16A1 PSMD2 PARP1 COX15 DIDO1 PABPC4 SEC61B ATP5MG NDUFA10 NOP56 SPDL1 HDHD5 HMGB2 UPF2 PLEC UTP4 RTN4 RPS27 PINX1 POLR3C NUP93 AP3D1 DVL3 TCERG1 NME1-NME2 DDX52 PRKACA SNRPD3 HSPA8 EPHA2 HSPA9 ATP2A1 RAC1 RANBP9 SCIN FBL ITGB1 MTHFD1 CCNB2 CSTF2T YTHDF2 GSTK1 MACROD1 SACM1L SCAF4 DPYSL5 VPS45 GTF3C4 H1-4 PRKCD RPL15 CHRAC1 MRPS9 PTPN11 STIP1 GOT2 CDK5RAP2 CSDE1 SENP3 ANKLE2 RPS7 RCL1 TMCO1 RPL4 HMGB3 FASN MORC3 FUS UBR5 XRCC5 USP39 PRPF8 RBM25 RAB7A AIFM1 PRPF4 PGK1 CTNNA1 BCLAF1 GDI2 HSP90AA1 MAPK1 ATAD1 PDCD10 AP3S1 LSM4 PALLD PDCD5 PEX5 SEC22B CLUH GPATCH4 DDX5 PRMT1 VPS51 YARS2 ATAD5 ARFIP2 ARFGAP3 DDX39B UTP15 MYO1B HK1 SLC38A2 PSPC1 NLRX1 CCNK SEC24B EEF1D SNW1 ACSL3 PPP2CA YEATS2 SRPRB PPM1A XPO1 KIFBP NUP107 ZNF207 STIM1 RPL28 RPL26 MCCC1 PRIM1 HNRNPA2B1 KIAA0319L PCNP IFIT5 EIF2S3 PGM2 WDR46 RPL19 SCAMP3 GUF1 TMEM165 TTLL12 PGAM5 RPL35 MAGT1 MRPS2 SACK1H MDH1 SPTLC1 CLIC1 USP9X DHX15 CRKL IGF2BP3 PPIB APMAP ELMOD2 ZFYVE16 TAMM41 OCIAD1 JUN NBN SERPINH1 EXOSC7 IBTK CAMSAP1 EIF3C NDUFS3 RPL12 TNRC6B LANCL1 SRP72 NDUFA6 TASOR TSN MTCH1 THUMPD1 TMEM97 AP2M1 SRP14 SLK MCTS1 ELAC2 LCLAT1 TMEM205 MPC2 CHD2 CEP43 GFPT1 PRPS2 AIMP2 CCDC124 PDS5B ALDH7A1 SPTBN1 PGM3 AHCY EIF3L PTRH2 PPP2R5C MYO5C RO60 NELFE EIF4A2 RPS11 USP16 ZNF598 DHX16 CBR1 PYGL SNX1 ZC3H18 HNRNPR BCR NELFB RPS17 NUDC AHSA1 HARS1 HSPH1 ATAD3A PDS5A UTRN RPL18 ME1 RPRD2 SNU13 COIL POLA2 CDK2 SNRNP200 RPL6 HMGN2 UBE2N PHGDH CMSS1 H2AZ2 PSMA4 FRG1 MCM5 TMF1 NDUFS7 CDK5 CCZ1 FXR2 RAB21 BSG SAMM50 TIPRL SYAP1 SPTBN2 ALDH5A1 NOP14 WRNIP1 PTDSS1 ETF1 HACL2 PRPF3 SNAP29 ACTR1A XPNPEP1 SLX4 MSH3 BCAP31 G3BP1 UTP20 ATP13A1 ATP5MJ CPNE3 G6PD RANBP1 ATP5PO POLR3D CHD4 IFT46 VPS26A KNL1 BIRC6 RARS1 PSMC2 RAB3GAP1 SMARCA4 MCM2 ATP1B3 OSBP PRPF6 RPS14 LRRC59 RFX5 RPL30 UBA1 CNOT2 VDAC3 IPO5 SORD LRBA CPSF3 CD2AP EXOC2 ADPGK NUP153 ITIH6 PSME1 VPS25 CANX MTA1 LIN54 ADAR PELP1 NUP88 HNRNPH1 LAMP1 SSRP1 ECH1 PPP6R3 MYH10 EIF3M MPDU1 MSH6 HMGA1 SUPV3L1 TALDO1 AAGAB EMSY DYNC1H1 RPS26 MASTL AKAP11 PFKM WDR62 HMGB1 CUL1 PHIP DYNC1LI1 PRKDC SMARCAD1 HNRNPU CNOT1 VDAC1 RANBP2 TAF9B NSFL1C PRCC CLIC4 GSK3A DHX29 PAFAH1B1 SLC25A11 SLC2A1 MRTFB CYC1 PSIP1 PRDX3 ZMYM4 PPP1R10 PSMD8 MGST3 PCCA PLOD1 SNRPD1 NKRF TMED9 RAB3GAP2 MGST1 PRMT7 RPL11 HELLS CSK ESF1 CHAMP1 NARS1 IFT74 AP1G1 ALDH3A2 ERCC5 ZNF384 ARF3 IRAK1 RBM42 CLPP RFC4 AKAP1 SPAG5 SLFN11 UQCRC2 STAT3 CC2D1A IKBIP INTS12 HEATR1 GNPDA1 BRCA1 FAM114A2 CBX5 KIF11 CARM1 RICTOR TNXB CCDC47 TEX2 FKBP11 MTHFD1L PSMC3 PGRMC2 TUBGCP3 FAM91A1 EXOSC9 EFTUD2 ATP5F1C CRTAP CACYBP RPLP0 PHB1 FAM50A TFRC MIF EZR DNAJC7 PPP5C DDX3X BRCA2 DNAJA3 RIC8A AFG3L2 CPSF1 UBE3C CISD2 SRSF11 HDGFL2 ZC3HAV1 ATP5MK CAB39 ARHGEF2 SEC24C RAN EBP YME1L1 TST TSFM LRRC47 NADK ADCY10 TXNL1 AKT2 LYZ ERLIN2 BAZ1B DDX21 SNAP47 PRDX2 LEMD3 VIM SLC25A3 TANC1 ARCN1 UGDH RFC1 POLD1 ME2 PAXBP1 RAF1 FMR1 LMAN1 PSMC5 LTA4H USP14 RER1 ORC4 LSM14B CHORDC1 SCO2 SNX2 WIZ NDUFA13 GNAI3 TPD52L2 PCYOX1 EIF3E CSNK2A2 DYNLL1 ZDBF2 NELFA SRCAP NOC4L TMX2 SUPT16H ITPR3 EFHD2 SERPINF2 POGZ PRKCI PITPNA PRPSAP2 SMCHD1 PRRC2B NSDHL CHMP2B NEDD1 CLTC CDC23 ECD DCP1A DDX55 BAZ1A SPCS3 COPS3 PHF3 FASTKD4 CCDC134 TBC1D5 AAK1 DDX39A MYO6 ZNF638 AKAP12 FSCN1 ANXA7 RPS13 SF3A2 MTDH TOX4 AHCYL1 NCAPG MOB1B FARSA RPL9 USP7 RBM27 NOL9 PPP2R1A UNC45A NEK3 TEX10 GHITM KPNA2 MBOAT7 ACO2 MAPRE1 EMC3 MRE11 DRG2 PPM1G SCRIB SPEN CIAPIN1 AP2S1 CDC42 IMMT WDHD1 PPIL1 NXF1 CBX1 EEF1G HSD17B4 CYFIP1 SAR1A RDX COG7 H4C1 GYS1 DNMT1 SET ATAD3B CUL2 ARID4A ALDH2 NAP1L4 ABCD3 CCNT1 MATR3 GOLT1B CCT5 EEF2 UTP3 LTN1 ATP2A2 SRPRA CEP170 AKR1A1 SEC61A1 PYGB WDR18 GOT1 RBBP4 NLE1 TMT1A DERA IGF2BP2 DCUN1D5 PPP2R5D RTN3 WDR43 DBNL ASCC3 BAX FLNA PUM3 CUL4B CELF2 CUL3 LIMD1 IARS2 SNRPB2 FKBP8 MTAP NIP7 HNRNPF GRK6 DPYSL2 EEF1A1 CHMP4B NUP214 DKC1 SEC24A SRP54 SF3B1 COPB1 DDX18 PSMB3 UROD PRPF38B CLMN DDX20 KIF23 CRYBG3 TFCP2 ANXA5 SMARCA5 RCC2 FTSJ3 SAAL1 PDXK YWHAZ RANGAP1 PGAM1 PRMT3 PLK1 WDR75 RBM28 DPM1 PML PCBP1 COG2 FASTKD2 NONO CSNK1E PABPC1 EIF2B1 RCC1 PRC1 CCDC43 UTP25 OAT KHDRBS1 PFN1 HNRNPC ANKRD17 BCCIP UTP14A MSH2 AP3M1 EIF4G2 TNPO1 DNAJC2 NAV1 NUDT5 LARP1 AAAS POLD3 PITPNB CUL4A ALMS1 S100A8 CCDC88A FXR1 OSBPL9 NMT1 JPT1 TAF9 EMG1 TAB2 RAB2A H1-2 SLC25A1 FBXL5 TUFM VAPA PFKFB2 RPS4X CBS FAM3C STUB1 HACD3 EMC2 DPYSL3 PSMB5 UBFD1 TBC1D15 RPS25 BZW1 CKAP5 GPATCH1 RPL38 EDC4 TOMM34 SUMO1 TMED10 BROX DCP1B TMEM33 TOP2A CAD EIF3B RAB14 GET4 PDCD11 BACH1 GATAD2B ZFP1 AP2A2 NCKAP1 NUP210 EP400 MRPL16 PSMD3 HPRT1 EIF5B TXNRD1 ATXN2L PPIA CCDC85C GCLM OLA1 HIGD1A RPL31 ACADVL KHSRP RAPH1 BICD2 SKIC3 SERPINA3 SRP68 MAP7D3 ARHGEF16 STX5 RBM34 VDAC2 PGM1 PALD1 APEX1 RIOK1 SUPT6H PEX19 PLD3 SRRM2 KATNAL2 NUP50 PSMB1 TIMM50 PUS7 BRD2 PPP1CB TM9SF3 NAT10 PRPF19 DSG1 XPOT ARL6IP5 TP53BP1 DDX42 ECI1 EMD PTPMT1 VCP PPP6R1 MDN1 NNT ELP3 MT-CO2 KPNA6 RPS23 REEP5 REV3L PDCD6 CNP MKI67 NUP85 DAD1 DSP BZW2 DDOST DDX47 LTV1 SDHA ZFR BCAS3 SMU1 EIF4G1 TES RAB18 RAB5A TCOF1 OBI1 KNTC1 PES1 CCDC144A TTN SCFD1 MAD2L1 MOV10 ZNF536 SALL2 CUL5 TRIM33 PSMD13 NCOR2 ACTBL2 PCID2 GANAB ZYX IPO9 ARFGAP2 COASY TMOD3 HADHA RRBP1 LRRC40 TFIP11 WDR3 NSUN4 IFT27 MOGS RAD50 GLUD1 SNX9 KARS1 STX7 CYB5R3 SARS2 CCT7 OGA WDR55 SEH1L THOC2 COX6C RPL32 GPKOW OSBPL8 MAP1S NAA15 UTP6 ANXA2 GRHPR NUDT21 RPF2 STAG2 NSMCE1 REPS1 IRS4 LDHB TSR1 MARK2 MGA SF3B6 ISYNA1 TPX2 HBS1L MTCH2 SETX YBX1 DNAJA1 MAVS DDB1 PRRC2C MCU LENG8 ADSS2 SURF4 EIF3J RPL13A MTA2 ATRX DDX27 ARGLU1 AGPAT1 NAMPT BMS1 POLE COPZ1 CARS2 ELAVL1 PRKAR2A CDK13 ARF6 RRP15 VPS35 PRIM2 SMAD2 RPS20 CSTF3 S100A9 SPCS2 DNAJC11 TIMM44 ALG6 PGD FOXO3 POLE3 NME3 OSGEP GTF2F1 TWF2 STAT1 NAE1 LAS1L NDUFB4 ANP32B SMC2 CENPI ARF5 PHF2 PRRC2A SLC3A2 SMAP1 SF3A1 RPL17 ECPAS CNOT11 DENND4A UFL1 RPL13 SFPQ RPL37A ARPC2 PKM COXFA4 LARS1 DICER1 SFXN4 CDCA2 ACOT1 PARN SON LIG3 DIP2B GALNT7 DDX17 RPS6KB1 ZC3H15 OXSR1 PREX1 LIMA1 ASPH APBB1 UPF1 LETM1 NAP1L1 RBSN DPH1 DNM2 PSMD6 PRAF2 CNDP2 SLC12A2 MLEC HSPA4 MAPK3 EEF1B2 RPS24 TBCB RRM1 R3HCC1L LMAN2 HLA-A HNRNPK PSMD7 FARSB SNF8 PTPN23 NOL11 PSME2 PAK2 SAFB2 SIN3A NDUFA9 AARS1 GNL2 TYMS YARS1 SPAG9 MCM7 MACF1 CLINT1 DNAJB11 EIF4H POLA1 WASHC2C FLII TOMM40 RPL36 ZNF512B MYLK TBCE ATP5PB TUBGCP2 HM13 RPL23 ISOC1 CAND1 RBM39 SF3A3 UBN2 PICALM MAPKAPK2 GSPT1 MAPRE2 PPP1CA TNRC6A MRPS27 LUC7L CNOT10 CFAP91 LRPPRC ABCB10 HAUS6 UBAP2 SLC25A13 COPG2 PAK1IP1 MCMBP AGAP3 SQSTM1 EVPL RPN1 ATP6V1A SSB TP53BP2 EPPK1 COX4I1 EMC7 TWF1 EPB41L2 AQR RAB13 ARFGEF2 NFRKB EIF2A ZNF185 VAT1 PRP4K GFM1 STMN1 DDX56 NR3C1 SHMT2 SFXN3 API5 VAPB EIF4A3 NSUN2 RPL23A PWP2 HDAC2 DARS2 CLASP2 CTNNBL1 EIF2S1 RUVBL2 AHCTF1 MYH9 POLR3A SPART COPG1 NT5DC1 ACAD9 N4BP2 SEC11A ATP1A1 MYH14 JAGN1 LYAR PRDX1 KPRP UQCC1 ARL8A ERBIN YTHDF1 DCPH1 HAT1 CGN TBL2 GART MYBL2 EPHX1 DNM1L SART3 GRAMD1A WDR70 COPA PTPN13 AAR2 TBC1D4 PPP4R3A DHX30 TFAM TRIM25 CHCHD2 ESS2 CPNE1 RACK1 HADHB TKT GNAS ASNS PSMD1 CHD8 SRRM1 PLAA NSF TRAPPC5 PIN4 COPS7A KPNA3 KNDC1 RPS6 HNRNPL PSMB2 COPS5 IST1 RNPS1 THAP4 DHX40 AP3B1 RABL6 BLVRA RPN2 NVL OCRL NIFK RPL18A YTHDF3 WARS2 SGPL1 NUCLEOLIN WARS1 LRRIQ1 GIGYF2 TMEM109 SAFB DRG1 SPTAN1 PHAX PFKP EIF3H COQ8A ARPC1B MCM4 ILKAP MRPS30 NUP133 UBR4 CAMSAP3 XRCC6 ACTN4 SRSF6 ORC3 RPS9 ATP5MF PARD3 PLCG1 TBL3 SDHB BLM H1-10 SAP30BP ABI2 ADH5 RPS18 GPD2 STRN4 U2SURP XRN2 KDSR PUS1 TAGLN2 BRIX1 CAPN1 EXOC4 XAB2 ABCF2 CCT3 CEP192 MYCBP2 STT3A FNDC3A YWHAQ ALDH1A2 BACH2 SERPINA6 HSD17B12 TRAP1 RBBP7 HNRNPA0 NUB1 HSPA1A THRAP3 NUP98 GTF3C1 GTF2A1 VRK1 CCT8 CCAR2 DOCK7 MTR CSE1L CHERP FBLL1 CMYA5 PCNX2 RALA APOO ILF3 NASP INTS1 NDUFS2 KNOP1 TOMM22 TWNK MAP1B GMDS ARF4 PSMG1 DHX38 RBBP6 EIF2AK2 RPL10A RPL29 GEMIN5 SPTBN5 ITPRID2 NOP2 TRIM28 RAPGEF6 ACOT9 EIF3G CEP350 TTK IPO8 RPL34 WAPL PIH1D1 CTNNA2 RLF HADH SYNGAP1 DDX31 PDCD4 PRPSAP1 CTPS1 USP10 ASS1 MORC2 GTSE1 ATP5F1B SNRPA PNN BBX DOLPP1 NACA CEP97 SNRPA1 CDK1 PRPS1 CAP1 GOSR1 TMTC3 PPAT TPT1 NDUFAF4 RPS5 RPL21 NOL10 CSNK1A1 POLDIP3 GTF2I SEC63

Column: mmc7.xlsx-SAINT_NT_POLE3_vs_HEK293-PreyGene; mmc7.xlsx-SAINT_POLE3_NT_Results_interact-PreyGene
Genes (1826): EEF2 CAST CARM1 BROX PLAA GSTK1 NSF RBBP6 SYNGAP1 EIF3H RPL5 DOCK7 R3HCC1L CCAR2 NIP7 ITGB1 SRPRA RBM39 NOP56 DDX51 RPS13 SHMT2 PRPF3 LARS2 PSMB2 WDR43 BAZ1A MDC1 ARL8A AKR1A1 DDX39A UQCRC2 GSPT1 ZZZ3 EMC3 SMARCAD1 VPS26A HDGFL2 NDUFA10 NOL9 KPNA2 EHBP1 RAPGEF6 TWF2 PSMD11 RPS7 GNA13 PYM1 PSMC3 PGAM5 LRRC40 ACOT7 NCBP1 SLC38A2 TAF9B STAU1 ARFGEF2 NUDT5 UBE2N MCM3 DDX54 RFC3 EXOSC3 TBCE CACYBP PPP6R1 PINX1 RBMX BRIP1 TTC1 CRTAP ANP32B CD2BP2 COXFA4 CFDP1 COPS5 MAP3K7 SNU13 SEC23IP REEP5 KLC1 MBOAT7 VPS51 LMAN1 KIAA0319L ALDH5A1 SEC16A NPEPPS EFTUD2 TNRC6B PPAT KPNB1 METTL1 APBB1 AMPD2 RUVBL1 CUL2 OSBPL8 CCAR1 RPS16 PRPF38B EMC7 IBTK SULT1A2 SDAD1 PSME3 LDHA PRIM1 RBSN FARSB JUN PSMD2 ZFR NOL10 KHDRBS1 PHRF1 HNRNPH1 AHSA1 ARF4 AFG2A HNRNPD MSH6 ABCB10 MRE11 TRAPPC5 PTPA HNRNPK PLEC ATP5MG CBX3 S100A8 ZNF384 EEF1A1 RPL27 DPYSL5 PRDX6 HSP90AB1 YKT6 LUC7L LDHB RPS29 XAB2 NUP88 ADCY10 ZNF512B SRRM1 CCDC88A CUL4A ADK PPP6R3 PCYOX1 PCNP HPRT1 ATR TMPO FLNB LRRC47 EIF5 REV3L CKAP2 AHCY PSMD3 SERPINA3 COPB2 ARFGAP3 DHX8 CPSF7 SET H4C1 DPYSL2 CMYA5 SEC11A RDH11 TSN DAP3 CLIC1 SALL2 SLC25A13 RPL13A HEATR1 RAD18 PRRC2B AKAP1 EBP PRPS1 RFC4 BCAP31 ALDH2 CD2AP ESS2 RAB3GAP1 EIF2S3 PAICS ITIH6 ATP2B4 XPO1 COIL HMGA1 TOP2A YWHAQ RPL35A CAPRIN1 GRK6 SACK1H CNN3 YARS1 HLA-A CEP43 MAPK3 MTMR6 COPS3 EIF4B PABPC4 RPL36 VAPB PTCD3 SMAD2 GLA RAD50 TRIM25 SMC4 CYRIB HSP90AA1 CANX RALY WARS1 LRRC59 ZGRF1 NKRF DDX3X RPL26 ARHGDIA RAB1A MCM6 HNRNPR RLF SNAP23 PSAP ARID4A UBN2 KNTC1 PFAS SRPK1 DEK PUS7 PRRC2C HDLBP HNRNPAB TALDO1 ATAD5 PFKL FUS PSMA1 MSN SLC25A6 NCOR2 CDC42 MTCH2 CRNKL1 WAPL STAT1 LUC7L3 RPS27 ZC3H18 SPAG9 PYGB RCC1 FAU SPTBN2 GTF2A1 SLU7 ATP2B1 RRM1 PAK1IP1 AURKB DHCR7 RICTOR ITPRID2 CSTF3 HP1BP3 ILF3 EIF4G1 SCRIB OBI1 WRNIP1 MTHFD1L ACTBL2 TAF9 AAR2 TMEM205 CUL4B GCFC2 SLTM SQSTM1 KIFBP SLC3A2 SPEN HADH STAT3 AP2A2 HSPBP1 HDAC1 ESF1 PCID2 PRMT5 GUF1 ELOB SLC25A3 SENP3 USP11 PRMT7 CSNK1E DDOST CENPI GNL1 NSD3 BTF3L4 DERA DBNL RPL9 EEF1A2 NARS1 OSBPL9 SRP68 USP10 ADAR MOB1B PDCD11 RPL24 PABPC1 ERC1 FAM91A1 RBM27 PSMD6 COPS7A RPL27A DHX15 SMCHD1 RPS3A ATP2A2 ATP6V1A PAK2 PRPS2 PSMD12 ZNF207 CLTC YARS2 LCP1 RFC1 TMED10 N4BP2 EPPK1 CKMT1A CDK5RAP1 STIM1 DHX9 TIMMDC1 ARL1 MYH14 EIF3G YTHDF3 GNA11 AP3B1 MAPRE1 AP3M1 VDAC3 SNRPD1 CAND1 MARK2 RFC2 LARP1 PLK1 APEX1 BSG XRN2 ZC3H15 CDK1 TOMM20 POLE3 NOC2L CTNNA1 MATR3 TRAPPC3 SEC31A ABI2 COPA HNRNPM VTA1 NPM1 DCP1B LTA4H LUZP1 TXLNG SMU1 PDXDC1 PFKP CHAF1A DHX30 ACLY DYNC1H1 TMEM97 CHMP2B MLEC EMC4 RPL12 TFRC ANXA7 SIN3A ANXA2 SMARCA5 EBNA1BP2 PPP1CB CNOT12 BRD2 DCXR POGZ KRI1 DCP1A ERCC6L MTREX FNDC3A PDLIM3 ARCN1 PPP1CA ATP1B3 TFCP2 STRN4 AHNAK CDR2 COA3 MTCH1 MACROH2A2 CNOT1 TWF1 MGST3 CCDC43 ACTR1A HLCS CIAPIN1 SCO2 NDC1 PGM1 MSH3 PAXBP1 HSPA4 WIZ NOP14 CAB39 MDH1 SPAG5 EPB41L2 PAIP1 IPO5 PPM1A RPS23 MAP2K1 NBAS SFXN3 UBFD1 RPL11 GRHPR NDUFA13 CKB PTPMT1 SEC24B NIPSNAP2 FDFT1 UPF2 NACA SORD TFAM CEP170 ASNS PRKCD DNAJB1 MAP2K3 INTS1 EEF1B2 CAMSAP1 SDHB RRM2 CA2 CCNB2 SFXN4 EIF4H RPS4X MGST1 JPT1 LENG8 ATP5MK AP2M1 PHB1 CYCS TAB2 COG7 ATAD3A COPB1 RPL31 SLC25A5 CHMP4B CGN CCDC47 KIF23 JAGN1 UBE2O SNRPE ANKHD1 CISD2 NR3C1 NUB1 HADHA TP53BP1 EIF3A ZYX RB1 KHSRP SNRPA TUBB DHX36 RRBP1 KNOP1 ATP2A1 CPSF1 CBX5 NT5DC1 AP3D1 TBL3 TBC1D5 SIGLEC5 EIF4A3 DVL3 DPM1 ERMP1 VARS1 TUBGCP3 ALDH3A2 PRCC PGM2 DDRGK1 IARS1 ACTN4 MAGT1 IPO7 LIN54 RBM25 SERPINH1 SEC63 HM13 SRPRB HNRNPA1 LCLAT1 DVL1 RBM10 GOT2 SNAP47 NCAPG2 HNRNPC CDC73 TMX2 ME1 OSBPL11 ATIC SEC24A RECQL HACD3 PES1 ARPC2 PIN4 RPS26 WDHD1 SDE2 SNX1 VCPIP1 KIF13B TAGLN2 SKA3 SNX2 TOMM34 XRN1 STT3A PML ASPH ZW10 PDS5A COPZ1 CDV3 GTF2I CELF2 SUPT16H ZNF598 AGAP3 EIF2B1 SAP30BP DNAJC2 CCP110 RAB1B RPS17 ZFP1 RNF10 SNRPD2 COX15 UIMC1 CYC1 STX12 NEK3 NELFB SND1 RPS6KB1 CAMSAP3 ARL6IP5 NSUN2 NDUFA9 CHRAC1 ALDH1A2 RIC8A API5 DNAJC7 GTF3C4 GTPBP4 HNRNPU KNDC1 CCT4 SPTBN5 EDC4 KMT2A NEK9 FKBP4 GANAB OSBP RALA HIGD1A PAPOLA GSTO1 PAK4 DDX20 MTA2 AP1G1 RARS1 DDX55 POLE EPHA2 IFT46 PA2G4 OGA PLS3 DIAPH1 POLA1 UPF1 KATNAL2 ADSS2 S100A9 TMED9 MYLK PPIL1 MCM7 CSTF2T GCN1 KIF1A EML4 LIMD1 EMSY SERPINF2 HERC1 ATP5PO EMC1 LPCAT3 FABP5 RANGAP1 NLRX1 NELFA SPTAN1 RTN4 PSME3IP1 TTF2 ALG6 CHAF1B CHD2 ELMOD2 EXOSC9 GIT1 MACROH2A1 ANXA5 ADH5 CDIPT EIF5B RPL13 AAK1 PFKM PPP2R1A MAZ SLC16A1 MDH2 THAP4 MTX1 MYO6 MRPS35 CCDC85C PEBP1 HCFC1 TTK TMOD3 SNW1 RPL38 VDAC2 SLC1A5 RPA1 ATAD1 PHAX DDX21 GATAD2B ARHGEF16 TLN1 CAPZA2 MASTL IQGAP1 POLR3C HDHD5 SPCS2 ETF1 CLN6 ARGLU1 SUMO1 GTF3C1 UTP18 ABCE1 BACH1 TBC1D10B CCT8 CAPN1 PEX19 UGDH BLM SDHA MCM2 PCBP1 MAP1B ARF5 NAT10 ANO5 STUB1 FANCD2 RAB8A PRAF2 NOL6 ASCC3 MAT2A FASTKD2 RPN2 PKM PRPF8 HUWE1 PLCG1 TRAP1 PTPN11 GNAS RIF1 RCC2 PNO1 WASHC2C GFM1 AQR ARHGEF2 RPL29 MTHFD1 HLTF FBLL1 VRK1 GTSE1 NIFK BRIX1 DCUN1D5 U2AF2 SGPL1 AP1B1 AIFM1 AGPS PPP2R2A YEATS2 DR1 RFX5 MOV10 CAD NADK MRPS30 VPS45 ZNF106 CCT5 BZW2 STRN MT-CO2 HSPA8 DIMT1 PIAS2 IARS2 PLOD1 DDX52 ACO2 OCIAD1 BIRC6 EIF4G3 KYAT3 RCL1 PRPF19 AGPAT1 RAF1 NUP58 ST13 H1-4 PGM3 RPS9 EEF1D ANKS1A PSPC1 RPS8 CLIC4 GALNT7 SCO1 UBE3C BBX FBL MIF ZNF605 REPS1 WDR36 NCAPH PPP4R3A ZC3H4 SF3A2 PC CTNNBL1 TMX1 GPKOW ARPC3 EIF3B RPLP0 LBR ECI1 MTR BAZ1B SCFD1 PPP2R5D EIF2A PSMD8 RAB3GAP2 TMEM43 DIS3 ORC2 THRAP3 TP53BP2 AP3S1 EIF2S1 RNASEH2B CLUH NUP50 NUP93 CMBL HNRNPA0 MAPKAPK2 ATP5MJ POLD1 IGF2BP1 NLE1 PPP5C ARFIP1 YBX1 CCNK TARS1 IRS4 PITPNA SON UTP20 NOMO2 PKN2 NSUN4 POLDIP3 NAP1L4 RRP1 LMAN2 HNRNPA3 NVL LIG3 WASHC5 TK1 MPDU1 ACSL3 SYNCRIP DDHD1 KPRP PRC1 PRKAR2A ARF6 STMN1 HADHB DDX56 FLII PNP ANKLE2 NUP107 SSR4 UTP6 ACIN1 SEC24C TIPRL SUPT5H MYH9 RTN3 EXOC2 NSDHL PSMC2 ZC3HAV1 CNOT2 CTTN PPP2R5E ATAD3B MAP4 DAD1 PYGL CRKL TRIM33 TBCB CPSF3 MCMBP SNRPB GOSR1 CHORDC1 DNAJC11 ACOT1 PTDSS1 PPP1R10 SYAP1 CBS ADPGK SRSF11 ZNF638 SERPINA6 UTP4 RPL7 DPYSL3 ELP3 TAMM41 PITRM1 EIF4A1 SF3B2 KPNA1 AKT2 RHEB UBAP2 NUP205 PSAT1 RPL18A GYS1 RPF2 COX4I1 NME3 CRYBG3 PSMD4 EIF4G2 TPX2 QTRT2 YTHDC2 FTSJ3 UBR5 ZFHX4 SFPQ ERCC5 SRSF6 CCNB1 HAT1 DHX29 PREX1 TXNL1 CDCA2 YME1L1 SF3A1 DNM2 TIMM23 ILKAP GRAMD1A PRKDC RPL28 CDC5L DSG2 STX5 ELAC2 PRPF6 EVPL NUP188 ALDH18A1 CNOT9 PFN1 SEH1L FAF1 RPS24 RPL14 TRIM28 PDS5B MRPS9 RPL23 ACTR2 CTNNA2 POLR2B EXOC4 ATP5F1A NCLN DDX17 NSFL1C WDR46 YWHAB NUCLEOLIN IGF2BP2 EIF3C COG2 SEC22B VCP POLR3D PDIA6 CHID1 RABL6 RPS15A TMCO1 PHF2 SEC23B TCP1 ZFYVE16 ERO1A UTP25 GTPBP1 PELP1 NUP155 SARS2 SNRNP200 IMMT PEX5 TOX4 FDPS LTN1 PPP2R5C TBL2 NDUFS2 HNRNPUL1 CFAP20 ECPAS GART ACOT9 UBTF FAM120A DVL2 RAB21 ZZEF1 CKAP4 BPTF TMEM214 PHB2 GPD2 FBXL5 MORC3 AGFG1 MRPS27 CYB5B TMT1A GIGYF2 MACF1 PHGDH FANCI MCU ASS1 PRPSAP2 DRG1 EZR IFT74 CTNND1 NXF1 CNOT11 EPS15L1 ANKRD17 PSMA4 SRRM2 DPH1 KNL1 CUL1 CPNE1 RAB5A BMS1 RPS18 LAMP1 RAB2A TXNRD1 UTRN KIF11 U2SURP CDC23 MOGS PPP2CA STX7 BZW1 PFKFB2 CFAP91 ZMPSTE24 RPL7A RHOA PRKAA1 COPG1 CISD1 THUMPD1 RANBP1 SYNRG IK OCRL TSR1 RNPS1 CCDC124 SRP14 SEC23A MYCBP2 SRSF3 GNAI3 LETM1 ALMS1 PMPCA NOP2 EIF3L PITPNB PRPSAP1 ARFGAP1 TOR1AIP1 HNRNPF ABI1 YES1 RPL19 DDX27 SLC12A2 VCL PHF3 STAU2 NDUFB4 IFT27 UTP14A ABR RBM17 KDELR2 RPL18 RAB7A TST RAB5C MAP7D3 TIMM50 DDX5 SEC61A1 RPS3 SKIC3 GTF3C5 RAB13 DICER1 AGK CORO1C LSM4 STAG2 EP400 GOLT1B FMR1 PRMT3 MTDH AAGAB PRPF4 DDX47 DNAJA1 SSB ERBIN PARP1 NDUFS7 FARSA SERPINA1 RPS25 VPS35 PSMB5 ATG2B EPRS1 RAPH1 BLTP3A CCT3 TBC1D15 AKAP11 RPRD2 SACM1L ENO1 NCOR1 RPL17 NOC3L PRIM2 HDAC2 GCLM HSPA9 PNN PSIP1 CHD4 ESYT2 LIMA1 ZNF536 RPL21 SAFB2 SNRPD3 NCAPD2 XPO5 C2CD2L PDCD4 CSK PGAM1 RPL23A XPOT TOMM40 RBBP4 TES VAPA AAAS SRCAP SAR1A NIPSNAP1 PPIA HK1 GAPVD1 TUFM MAD2L1 CDK5 FKBP8 MYBBP1A MTOR RBM14 SUB1 THEM6 PPM1G NAV1 UBR4 EIF2S2 MDN1 MCM4 PRMT1 TPT1 RPN1 TCOF1 UTP3 PTPN12 FEN1 PRKCI RNPEP PTRH2 INTS12 GLO1 GPI TANC1 TNPO1 LRWD1 MCM5 ATP1B1 LRBA EIF3E CENPV NUP98 BAX NOC4L NUP214 UBA1 MSH2 ZC3H11A LRRIQ1 EEF1G PDLIM5 NHLRC2 COASY CDK13 CYB5R3 PSMD13 PRRC2A ADSL AGTPBP1 DHX40 WNK1 DRG2 PARD3 RPS14 XRCC5 TRMT10C MPC2 PPAN GLUD1 OLA1 FXR2 WARS2 FKBP11 SNF8 BCCIP WDR75 IPO8 ORC4 ELAVL1 CSDE1 SF3B6 NDUFS3 CARS2 PUM3 PSMD1 RAB6A TIMM44 NUP133 YTHDF1 PIH1D1 STIP1 UFL1 BUB1B NDUFAF4 AFG3L2 MCCC1 NUDT19 GTF2F1 TOP1 CHD8 MAVS ARFIP2 DARS1 ACACA TM9SF3 ZSWIM8 UROD GMDS TECR GNPDA1 GLS TEX2 PSMD7 FAM162A DDX6 L3MBTL3 G6PD PRDX3 HSP90B1 BLTP3B FXR1 SUPV3L1 NCAPG GEMIN5 SSRP1 KIF5B NASP DDX42 UBA2 FOXO3 URB1 LEMD3 EIF3J NNT H2AZ2 ACAD9 H1-2 KPNA3 DNM1L CCT2 TRMT1 DSP NUP85 ZBTB21 ZDBF2 FASTKD4 ATRX LRPPRC SUGT1 SMC2 CCNT1 SCAF11 PGD CDC42BPA POLD3 RAB11FIP1 RPL35 KRT18 ADD3 RPS2 USP39 CLPP PSME2 CHAMP1 PARN EPB41L3 WDR55 ATXN10 MKI67 PPP1CC SRP72 HMGB3 CDK2 CTPS1 EIF4A2 DPP3 ECD DDX10 EMC2 PCNX2 RUFY3 HACL2 EPS15 TNXB ARF3 EMD BLMH DNAJB11 GNL2 CLINT1 CYFIP1 HSD17B12 RSL1D1 AHCYL1 OSGEP MRTO4 SNRPB2 GET4 EIF3M RPL6 XPNPEP1 LYAR RPSA CBR1 DARS2 CDC37 AFDN RRP1B SART3 GPATCH1 OAT FAM50A PDIA4 PATL1 ECH1 HBS1L PSMB3 TOMM22 MRPL16 ME2 DSG1 DKC1 BYSL LSM14B CSE1L MRTFB PHIP ATXN2L SPTBN1 IST1 CPNE3 ILF2 CALM2 PLD3 LYZ NMT1 RPL30 FAF2 SPART CUL3 SLFN11 PCMT1 SLC25A1 TMEM33 MRPS2 SCAMP3 DHX16 TKT LRIF1 NRDC GPATCH4 RO60 RANBP2 STRAP LTV1 CCT6A TTLL12 CAP1 USP14 CAMK2D PCCA LAS1L NAA15 ATP5MF MYO1B EIF3D FASN CCT7 FHOD1 CUL5 EDF1 BCR RPS19 SMARCA4 RPL10A HARS1 EMG1 CCDC22 CMSS1 PPIB MAPK1 SLC2A1 KRR1 WDR70 HSPA1A TRIP13 HMGB1 UTP15 SCYL2 ATP5PB IPO4 CHCHD2 RPL8 RAB18 NAE1 NUP210 CHTOP IFIT5 BRCA1 TOP2B NFRKB ACADVL MACROD1 CEP192 FAM114A2 TYMS IKBIP USP7 PSMB1 EXOSC10 RPL3 PRXL2A VAT1 GK RBM28 USP47 TSFM YWHAE CNOT3 KPNA6 RFC5 SCAF4 PALLD CLMN SFXN1 CCDC134 FLNA TASOR DHX38 SAFB PGK1 PDXK LANCL1 SF3B1 SPTLC1 RPL37A NELFE COQ8A CEBPZ HSPH1 SCIN STRN3 SNRPA1 H1-10 PTPN23 UBE2M ATP1A1 HNRNPL G3BP1 DNTTIP2 KARS1 PWP2 PSMC1 MORC2 SMN1 RANBP9 NOL11 COX6C GHITM DDX39B NUDC RRP12 VPS25 MTAP TNRC6A WDR3 GPN1 MAP1S NAMPT HMGB2 OXSR1 TWNK CDK5RAP2 EIF5A RPL34 MTA1 NCKAP1 PDAP1 RPL4 STRBP PSMG1 TARDBP RPL32 CCDC144A SH3GL1 NAA25 LPCAT1 EIF3F GFPT1 CSNK2A2 SF1 UQCC1 SETX LARS1 SLX4 PPIP5K2 CSNK1A1 RAN BICD2 HMGN2 PRKACA RRP15 RACK1 RIOK1 DLD ATP13A1 TPI1 STK26 PPP1R12A SURF4 HSD17B4 GAPDH YTHDF2 DENND4A NUDT21 NONO SPDL1 CC2D1A FAM3C PUS1 GSK3A CNDP2 FSCN1 SNX9 RPAP3 APMAP DNMT1 UBP1 SMC3 CLASP2 HAUS6 ATP5F1B RUVBL2 TARS2 DCPH1 IGF2BP3 DNAJA3 ADD1 TMEM165 THOC2 FKBP5 EPHX1 AIMP2 PTPN13 VDAC1 BCAS3 AP2S1 FRG1 VIM PGRMC2 NUFIP2 YWHAZ NDUFA6 PSMC5 NSMCE1 PDCD5 HELLS ISYNA1 SF3A3 RBM34 CNOT10 RPL7L1 POLA2 SART1 SEC61B IPO9 USP9X UBAP2L MYH10 NEDD1 WDR18 SERBP1 XRCC6 TFIP11 ATP5F1C PALD1 COLGALT1 CHERP SMC1A BLVRA ZNF185 ESYT1 COPG2 JUP DIP2B CEP97 ADNP CEP350 DOLPP1 POLR3A NAP1L1 KDM3B RBM42 GDI2 TMTC3 NOP58 ISOC1 TCERG1 NOLC1 MYBL2 WDR62 MED1 SAMM50 RPS11 TUBG1 AKAP12 AARS1 XPO7 BTF3 SAAL1 DDX18 PDLIM1 VAMP7 PTBP1 MGA LSM14A ALDOA EEF1E1 LCMT2 SMAP1 TEX10 ORC3 RAC1 SPCS3 SRP54 PDCD10 NBN AP1M1 ABCD3 TRIP12 BACH2 EIF2AK2 MAPRE2 KIAA1671 RER1 TP53 ZMYM4 HNRNPA2B1 DDX31 SSR1 TMEM109 TMF1 SUPT6H ERLIN2 BRI3BP USP16 MYO5C KDM1A ABCF1 TPD52L2 ALDH7A1 APOO SUGP2 PTPN1 PRP4K WIPI2 UNC45A CCZ1 RAB10 DIDO1 CKAP5 RPS6 TUBGCP2 SLC25A11 EIF3K DERL1 DYNC1LI1 ARPC1B WDR44 HSPD1 RPS5 RAB14 NUP153 GBF1 PICALM PDCD6 PRDX2 AHCTF1 ABCF2 RDX TBC1D4 BCLAF1 RPS20 PSMA7 RPL15 GOT1 ARFGAP2 IRAK1 DDB1 SNAP29 CYFIP2 PSME1 EFHD2 DYNLL1 MCTS1 EXOSC7 SLK TTN MRPL19 PRDX1 BRCA2 CROCC CBX1 SMG9 ITPR3 XIRP2 SF3B3 CNP KDSR RBBP7 PAFAH1B1
